Gene lists read by software from the paper's tables and supplementary files (Rummagene). Names were converted to human gene symbols, whatever the organism studied; row order is not kept.

Genes (6): UBA7, DIO2, MAB21L3, CENPX, ACKR2, DIO3
Column: animals-14-00579.nxml-Table_1-Dog_Number

Paper: PMC10886211
